Paper: PMC6555921
Source: Rummagene, which extracts columns of genes from supplementary tables. Genes are given as human symbols even where the study used another organism, and not in the table's order.

Column: 12985_2019_1171_MOESM1_ESM.docx-0-gene
Caption: an internal reference gene. The primers were designed with Primer Primier 5.0 (Additional file **1**)  Table S1. The primers of ferret, tree shrew and mice. (DOCX 15 kb)
Genes (5): CXCL10 CXCL8 GAPDH IL10 IL6
